Paper: PMC9075469
Source: Rummagene, which extracts columns of genes from supplementary tables. Genes are given as human symbols even where the study used another organism, and not in the table's order.

Column: JAH3-11-e025163.nxml--Modifiers
Caption: VSD and controls, and found a remarkable overlap of hypermethylated promoters and downregulated genes. 2**1**  DNA Methylation, Histone Modification, and ATP‐Dependent Chromatin Remodeling in CHDDNMT3B…MLL2EZH2UTXDPF3P300HDAC3HDAC2G9αBRG1CHD7
Genes (8): CHD7 DNMT3B DPF3 EZH2 HDAC2 HDAC3 KDM6A SMARCA4
